Paper: PMC8176232
Source: Rummagene, which extracts columns of genes from supplementary tables. Genes are given as human symbols even where the study used another organism, and not in the table's order.

Column: jcav12p3976.nxml--Unnamed_4
Caption: A total of **2**  Tissue-based immunohistochemistry biomarkers in ovarian cancerCTHRC1ZEB2CD44v6miR-506FILIP1LPar3MMP-14, CD44OTUB1ESRP1MDM2CD24CCNG1DDR2CD8/Treg ratioPD-1, PD-L1Tumour-infiltrating B cell and plasma cellTILT-bet+ TILsPD-L1Transcription factors WT1 and p53SOCS-1RCAS1-IrVISTACo-expression of CD8+ and granzyme B+Nrf2SOD2pIKKPDGFβRVEGF-R1, VEGF-R2NestinMIG-7PTENHIF-lα and VEGFAEG-1VEGF, SEMA4DTBC1D16PGFVEGF-Avasohibin-1, MACC1Tie-2FASNCD73SPINK1KCNN4, S100A14EGFRGab1IL-36αDOT1LKRT5, KRT6hLSRPAUF, TIR4PCDH8RIF1FGFR2FOXO1 / PAX3pStat3ATAD2GRO-βB7-H6OCT4, Notch1 and DLL4EphA8AGTR1CK2αCEP55ANXA1MAP3K8IL-33/ST2 axisCDCP1, ADAM12FGFRL1HSDL2DUSP2Kallistatin (KAL)YTHDF1-EIF3C axisIL-6RUsp7, MARCH7PPA1PATZ1ARMC8galectin-1MAGE-A9TROP2GALNT6Galectin-1Galectin-3Galectin-7REDD1RacGAP1PAI-1, PAI-RBP1PRDX-1KAI1CAV1, ATG4CCH13L1, FKBP4REG4Spry2SWI/SNF subunitsKIF2ASalusin-βP38α, ATF2nERβ5SENP3/SMT3IP1BCL6, Lewis yCXCL11, HMGA2HS3ST2TRIM59S100A10PYGBGalNAs T6, T14TOPKHER2, AURKAKIF14PDCD5DNA-PKcs, Akt3, p53Gal-1, Gal-8, Gal-9pphosphorylated Akt, hTERTJARID1BALDH1PRP4KHtrA2NF-κBp65eIF3aGTF2H5POSTNSOX10GOLPH3LLC3AStonin 2 (STON2)GATA3EpCAMUBC1314-3-3ζKCNN3HELQP15 PAF (KIAA0101)UTP23ABCB9PBKSorcinPRC1NCALDCAP1CCNE1NUCKSTK1MARCKSVEGFTBC1D8PAX2WRAP53βpH2AXSLP-2CD44v8-10P53Highly sulfated CSAdiponectin receptor-1 (AdipoR1)TP53SMAD3ALDH5A1GRLAMP3HBXIPHSF1 pSer326COX-1, COX-2GPR30HJURPGalectins-8HER3ANXA8USP10/p14ARFPKP3PDGFR-βCNTSLPBUB1B, KIF11 and KIF20AVDR
Genes (92): LAMTOR5, GPER1, VEGFA, CTHRC1, NCALD, VDR, TLR1, CCNE1, TSLP, NCR3LG1, CAP1, CD82, MARCKS, SPINK1, PRC1, DUSP2, HS3ST2, LGALS1, CD274, ARMC8, KCNN3, CD24, PAX2, TBC1D16, ESRP1, ATAD2, REG4, OTUB1, SOD2, IL6R, KIF2A, MDM2, HJURP, GATA3, PPA1, GOLPH3L, FILIP1L, PBK, CCNG1, UTP23, PGF, NUCKS1, LAMP3, TBC1D8, ERBB3, STOML2, MAP3K8, MAP1LC3A, PKP3, FGFRL1, ZEB2, FGFR2, TP53, DDR2, ABCB9, POSTN, PYGB, TBX21, FASN, S100A10, HELQ, ZG16B, HSDL2, ANXA1, GALNT6, PATZ1, PRP4K, TACSTD2, DDIT4, PTEN, VSIR, KIF14, KDM5B, CEP55, RIF1, TK1, NT5E, PDCD5, SMAD3, TRIM59, DOT1L, SOX10, ALDH1A1, EGFR, SOCS1, ALDH5A1, MTDH, UBE2N, ANXA8, PCDH8, AGTR1, GTF2H5
